Paper: PMC11327474
Source: Rummagene, which extracts columns of genes from supplementary tables. Genes are given as human symbols even where the study used another organism, and not in the table's order.

Column: mmc1.docx-1-Markers
Genes (11): FCN1 LILRA4 NCOR2 CD79A CLEC14A ALB FCRL5 TAGLN TPSAB1 KLRF1 MKI67
